Paper: PMC6343508
Gene lists read by software from the paper's tables and supplementary files (Rummagene). Names were converted to human gene symbols, whatever the organism studied; row order is not kept.

Column: ott-12-635.nxml--Known_molecular_targets
Caption: nmol/L.12,42–44 Ponatinib’s molecular targets have thus expanded to other cancer types as summarized in **Table 2**  Ponatinib’s molecular targets in cancerFGFR1Non-small-cell lung cancerFGFR2Gastrointestinal stromal tumor cellsBreast cancer cellsFGFR3FGFR4PDGFRαVEGFR2c-SRCc-KITFLT3RET
Genes (8): FGFR1, FGFR2, FGFR3, FGFR4, FLT3, KDR, RET, SRC
